Paper: PMC11612483
Source: Rummagene, which extracts columns of genes from supplementary tables. Genes are given as human symbols even where the study used another organism, and not in the table's order.

Column: 41598_2024_80391_MOESM1_ESM.xlsx-Supplementary_Table_S1-Unnamed_3
Genes (849): ACY3, TRAM2, CD300LF, CHST12, SULT2A1, CDK1, SENP6, GPD1L, POLA2, ACY1, SLC25A1, TRIM3, SUCLG2, DHRS7C, WIPI1, HMGCL, ETFDH, KHK, SLC12A2, ACSL5, PRIM2, KIF2C, IRF4, ACSL1, OTC, BTK, KIF22, CYP2D6, CASP2, ADAT3, S100A8, FBP2, FCN1, LHPP, NCAPG2, FANCD2, ASPA, CDHR2, MCM5, PLEK, LYSMD2, MS4A10, LCT, PKLR, SORD, LSP1, NAALADL1, DDC, ACADVL, SLC22A5, CELA3B, GATM, ACADS, MZB1, ANKH, IRF8, RNASE2, MNDA, IL4I1, GCHFR, GCG, ACAT1, ACAD11, ADA2, PON3, HIBCH, SLC2A2, ZNF407, FABP1, LY96, AQP3, CDHR5, TIFA, SULT1E1, RAB33A, APPL2, NCAPD2, MTCL2, TRIP13, SERPINB12, RFC1, DOK3, PSMB7, SUCLG1, TMEM181, RETSAT, GREM1, HK3, PRDX4, NHERF4, AADAC, AMN, KRT19, KLHL24, BTNL8, ARL14, ABHD6, FAHD1, GDPD3, PIM2, SLC15A1, TREH, APOL3, SLC25A20, APOBR, MAOA, HMOX1, GDPD2, CRADD, OXCT1, NCAPH2, MYO15B, ACBD4, SLC38A5, FLVCR1, TINCR, ITGAM, LCN15, HELLS, CNN2, PNLIPRP2, RANGRF, TMEM184A, NOS2, SUSD2, VNN2, OGDH, SRM, UHRF1, ADCY9, CDKN1A, SMPDL3A, DAPK2, ABCA8, TM4SF20, VAV2, MELK, TPX2, SRFBP1, RMP64, DES, PPP1R16A, SLC9A7, NEFL, CLIC5, RGN, UGT2A3, TUBAL3, CTDSPL2, ZG16, ITGB2, TNC, LTF, SCARB1, SEC23A, SCIN, MME, ESPN, ARHGAP8, SLC27A4, ACADSB, CISD1, AGPAT2, SCP2, COX6A1, RAB44, TBC1D30, ALDH1A1, MEP1B, VAMP4, INO80E, SLC7A8, ESF1, HTATIP2, CCDC117, MCM2, CBX4, SEC11C, SPATS2, FCGR2B, ZRANB2, MAD2L1, SLC28A1, FANCG, ABCC3, PBK, SLC37A4, MAPKBP1, GLS, SIRPG, PLAUR, PSME3IP1, EPYC, SLC43A2, CAPN13, SPG7, PLOD2, ACOT11, DIPK1A, FASN, PRKD1, ENTPD5, UBAP2L, SLC30A10, AP3S2, NPM3, PDK1, CELA2A, CD40, LILRB1, ALDH3A2, CLCA1, DHRS1, BDH2, ADAMTSL5, MANF, PHLPP2, HSPBP1, COL7A1, CYBB, PSD3, CRYM, VNN1, HLA-DRB4, CPT1A, MYZAP, ZWINT, MIGA2, ZNF484, ALDH3A1, AKR7A3, ADGRE3, ACE, SLC40A1, JCHAIN, POLA1, SPCS3, CRYAA, CCM2, FBXO2, CDH17, NDRG1, IMMP2L, MYO1A, S100G, CD38, C8orf33, TM6SF2, PRKAB2, BTD, LIMD2, RBP7, ALPI, C16orf54, AKR1C3, SULT2B1, C11orf52, TMEM45B, SLC25A34, PLIN3, RNASE1, GIMD1, ACOX2, SLC51A, CES2, EMB, RBKS, SLC16A13, GPD1, MTARC2, RAD18, HSH2D, IL32, BTNL3, XBP1, FKBP11, OPLAH, TAP2, ANAPC11, PTGR2, ADH4, ACADM, ABCC2, LPA, PEX11A, CYP4F11, PANK3, CBX8, AQP10, CHP2, ABCD1, ADH6, ABAT, IQGAP2, TFG, CYP2C19, MYO7B, ATAD2, SLC9A1, KRAS, HIGD1C, PRIM1, EHHADH, MTDH, PRG2, CREB3L3, NGEF, GBP5, SSNA1, AKR1B15, SHMT1, GLTPD2, TP53I3, EXOC3L4, DHCR7, NCCRP1, CHP1, CCDC120, CNDP2, KIF4A, AMY2A, ACSF2, NOLC1, NHERF1, EPHX1, PTER, CRYZ, ME1, ATP2B1, ADAM8, HKDC1, NQO1, MAL2, TRAM1, IGFLR1, BIN2, IGSF3, SIRT7, DPP4, IKZF3, FGL2, TAP1, CA13, DHRS7, CHAF1B, APOA4, NCAPD3, SULT1A3, SLC6A8, UGT1A1, MAIP1, GPT, ZNF546, LPIN2, NAT2, NNMT, GLCCI1, MGAM, ABCB1, MRFAP1, CIB1, CDS1, PLAAT4, HHLA2, COX4I2, CYBA, CKS1B, HMGCS2, CGAS, MPP1, NOSIP, HK2, PEPD, ABHD5, SULT1B1, FABP4, WARS1, ARHGAP15, RPAP2, EML1, AMACR, GINS2, ANXA13, PIPOX, PCK1, ECHDC2, IL18, SOAT2, TMC5, DPP7, PTPRH, CFHR1, S100A9, IQGAP3, PON2, MMP9, CDC20, PDPN, MS4A18, RBM3, CELA3A, AFG3L2, ABCG2, TOR1AIP2, ACAA2, TRMT44, AAMDC, MATN2, PLA2G4F, HLA-A, CYP2C9, HADH, UGT1A6, PHYHIPL, DEFA3, GLOD5, HACL1, SLC9A8, FABP2, ANO9, HSD17B4, PNPLA2, RIDA, GDPD1, PHLDB3, HMGN2, TFPT, GPAT3, SLC20A2, PDZK1, AHCYL1, REEP6, MOCOS, TACC3, AGMAT, BTN3A2, FCGR1A, MADCAM1, CPNE6, AOC1, EPHX2, GZF1, KDM4C, GBP1, PCK2, AVIL, FRK, SLAMF6, ALDH1A3, LOC102724971, TMC4, APOC1, NASP, TYMS, FCER1G, FAM234A, PABPC4, EPB41L3, KPNA2, ACP5, LIME1, CPT1B, JSRP1, PRCP, SMPD3, TMEM135, SLC28A2, FMO5, TENT5C, PTGR1, LAX1, REC8, SDHA, GK, SMIM24, SLC26A3, SHCBP1, APOB, PLAT, MLKL, TIPIN, GGH, CFDP1, PSMB6, ENPEP, SLC39A4, PADI4, CYP2S1, TOP2A, SLC44A4, POLR2M, PECR, TMT1B, PRODH, CLPS, GPR183, HSD11B2, CTSL, SEC16B, ANGPTL6, STRADB, RHOF, NUDT14, RDH5, ELANE, CYP4V2, CALML3, HDHD3, HADHA, PHC3, ALOX15, SGK2, SLC4A4, IFT172, EVPL, CBR1, CYBRD1, WAS, TXNDC5, ITGB6, HGD, MTHFD2, HEBP1, THEMIS2, ALDOB, CAT, PHYH, ATP13A2, PRTN3, IFI30, CPB1, GLDC, SLC9A3, MUC3A, PPTC7, TNFRSF18, NCF4, PRR15, TK1, VGLL4, SGPP2, ANPEP, APOC3, GNA11, SLC18A1, PAPSS2, TMEM65, PCSK5, RBP2, TKFC, ADGRL4, REXO4, HSD17B2, ECH1, CDC42EP5, NUF2, PSAT1, SHROOM2, GDA, CTSS, TTL, ITGA3, CD79A, TINAG, PBLD, VILL, CD99L2, FTH1, GPRC5B, POR, LPGAT1, CRAT, ANO10, GPA33, MLXIP, PCSK2, GPCPD1, RCSD1, LPCAT3, RRM2, MAOB, PDLIM2, GSDME, STMN1, RMDN3, FSAF1, PFKFB4, XKR5, ARHGEF38, NBEA, MISP3, SPINK4, C4orf33, SAT2, BYSL, DNASE1, ENPP7, FAR1, HIRIP3, MTTP, MANEA, ANKRD22, MYORG, RAB17, PRXL2A, LGALS4, GSTA1, NPC1L1, MEP1A, WDHD1, ACAA1, SLC5A1, RRM1, APOC2, SEC14L2, CYB5A, TCAF2, CROT, SLC6A19, FCGR3B, PELI1, PDK2, CPT2, GALT, OFD1, PXDC1, HAPLN3, DAB1, MLH3, EVI2B, SLC25A13, TMEM150B, STAT1, TPH1, ENTPD8, EPSTI1, MOGAT2, SI, SLC3A1, SEPSECS, UGT2B7, CENPV, PAIP2B, TST, CEP55, CDV3, UGT1A3, SSC5D, RETN, ASPDH, SMC4, SPCS2, TCEAL3, S100P, CAMP, ACTG2, ENTPD7, BPHL, PPL, IRF1, NLRC5, LCN2, TSPAN15, DERL3, TASOR2, MCM6, BPI, CYP2J2, ST6GAL1, SLC7A1, QSOX2, DGKA, ZBP1, SERPINB10, TCEAL1, ASAH2, APOL6, CEBPB, CRISP3, MPST, FNDC3B, EPS8L3, NAPRT, EAF2, SLC5A4, ACBD5, UGT1A8, CRACD, ABCG8, RAB11FIP3, GCNT4, VIL1, FGGY, MCM3, CYP3A5, SLC1A5, CHGA, SIDT2, XDH, ABTB2, TMA16, OAT, NAP1L1, CGN, MGST3, GBA3, HLA-B, FMO4, PC, HERPUD1, XPNPEP2, MCM4, SMC2, PPP1R18, CBLC, DST, HSDL2, CHLSN, CYP4F2, AURKB, MOCS1, AOAH, MAB21L4, TMPRSS15, SULT1A2, LAMB3, IGFBP5, SOWAHA, PSMB5, DDX60L, ADSS1, LOXL4, SLC13A2, WIPF3, IYD, PPP1R3G, COPRS, TNNT1, MUC13, SLC6A9, LRIF1, LGI3, DECR2, SLC27A6, FDX1, CTSE, CPS1, CALHM6, FAHD2A, TRIM47, TMSB10, TNXB, WDR76, UGT1A10, MPO, PNLIP, IDNK, SLC2A5, ACO2, ADGRE2, GFAP, LPIN1, UNC5CL, SLAMF7, EPS8L2, IGLL5, HEPH, OCIAD2, ENPP1, GPRC5C, GHRL, SCARF1, CA2, FBP1, CCDC124, ADA, ITGA5, PTMA, MKI67, CRYBG2, CLC, RPL23, RUNX2, GBA2, CDKN1B, TAPBP, SUCLA2, CD36, TMEM154, SFXN3, OSBPL5, UGT1A4, MUC1, ZC3H10, SLC4A7, RNF4, ACOT1, DHRS11, PMS1, CMBL, ITM2C, AKAP7, SLC25A15, PALM3, CKS2, AKR1B10, SULT1A1, SMOC2, DLGAP5, SERPINE2, TDP2, NCF2, TYMP, HPGD, LIPA, USH1C, CDCA7, ATL2, HADHB, SLC2A9, CYP27A1, PRKAG2, BMX, HSPA13, NCAPH, NELL2, TFRC, CRYL1, DNAJC1, ACOX1, SPC25, DSCC1, PARP3, PLS1, CYP3A4, KRT20, GGT5, KIF15, MACC1, PRG3, SLC46A1, SH2D1A, P2RY8, CRELD2, SERPINB5, SDHC, AGPAT3, ABCD3, SLC5A9

Column: 41598_2024_80391_MOESM1_ESM.xlsx-Supplementary_Table_S2-Unnamed_3
Genes (135): CKMT1B, SLC4A1, APOD, PROZ, VASP, APCS, BCHE, ICOSLG, LY6D, PGAM1, PROCR, TRHDE, NECTIN2, IL1R2, PLCB3, CDH1, FABP5, VWA5A, FAP, ASL, GDA, GPT, APOA1, ACTBL2, CA6, APOC3, KRT4, IGF1, ASS1, CPB1, OMD, CETP, TOMM34, PEBP4, STRAP, CFD, PLA2G15, GTPBP2, PROC, IGFBP1, HPR, BHMT, FABP1, TMSB10, KRT13, KCTD12, NPEPPS, HINT1, SORD, LBP, APOA2, THBS4, CHAD, FN1, RPL6, FGL2, IPMK, TTC24, ARHGDIB, PPP2CB, CPOX, APOC1, TPT1, CA11, HBD, PRF1, KRT82, WBP2, PNP, PTBP2, IDH1, CNTN3, CD27, TXN, ALDOB, GUCY1A1, SERPINA5, PRCP, HTRA1, FITM1, PSTPIP2, INHBC, GP5, SFN, MCTS1, CDH17, ALDH1A1, JAML, PCMTD1, DCXR, DNAJB11, DPP3, CHGA, ISOC1, CNDP1, NELL2, FAM234A, PAPOLA, SPP1, LYVE1, HEBP2, PODXL, SHBG, WASHC2A, SFTPB, TPM1, CPB2, HRNR, CCL14, ANTXR1, PON1, GNMT, GIP, TXNDC5, PLCB4, DNHD1, MVB12B, FGFBP2, IQGAP2, GOT1, SELE, PTGDS, EGFR, ALOX12B, C4BPB, IGFBP2, ACTR5, COPB1, LRRN1, PTPN11, LMAN1, CCL15, ATF6, ALPL, PLIN3

Column: 41598_2024_80391_MOESM1_ESM.xlsx-Supplementary_Table_S3-Unnamed_1
Genes (16): ALDOB, GDA, FGL2, PRCP, ALDH1A1, IQGAP2, SORD, CDH17, CHGA, GPT, FAM234A, APOC1, FABP1, NELL2, TXNDC5, APOC3

Column: 41598_2024_80391_MOESM1_ESM.xlsx-Supplementary_Table_S6-Unnamed_2
Genes (170): THBS1, VCL, SNX12, PARK7, GUCA2A, PFKP, PIP4K2A, RAP1B, COL15A1, PDIA4, ANXA4, CDV3, PSMA4, PSMA3, H3C12, IPO5, AK2, SRI, MTPN, DSTN, ARPC2, PPP2CB, HK1, PGM2, NAPRT, OLA1, NEGR1, CFL1, ACTR3, CTTN, LASP1, TAGLN2, HPSE, MPST, LGALSL, VCP, CAVIN2, TXNL1, AK1, PEBP1, PLEK, PTPN18, FERMT3, HINT1, PPIF, FKBP2, FKBP1A, ESD, NRGN, ARPC1B, ARRB1, ABHD14B, IGFBP2, MSN, S100A4, MCTS1, UBE2V1, BIN2, PARVB, PSMB4, CPNE3, PDE5A, SNCA, ALDOA, DBNL, RAB14, PPIB, FCN2, COTL1, ENOPH1, ARHGDIB, CYCS, CSK, PSMA5, MAPRE2, RDX, DMTN, NSFL1C, ELOB, MDH2, ANXA3, PDIA5, WIPF1, STIP1, UBE2N, NUBP1, ADH5, HPCAL1, CALR, ALOX12, LSM3, CNN2, EIF3F, SND1, VPS35, BHMT, RANBP1, MARCO, ENSA, TBCA, PDIA3, TXNDC5, P4HB, RNH1, SAA1, EIF4A1, QDPR, KRT17, SDF4, APRT, UROD, WDR1, FYB1, FDPS, CALD1, ME1, OLFM2, EPPK1, GAPDH, CCL5, ARF4, PF4, THBS2, ARPC5, CPNE1, RAC1, CD4, CD47, CRP, EIF5A, GANAB, FABP5, SPINK1, TMSB4X, DBI, PSME1, GSPT1, CNPY2, TXNDC12, MANF, SNX3, ZYX, GRB2, CLIC4, UGGT1, LZIC, FABP6, PRDX5, APP, TLN2, REG1A, ACTR2, KRAS, NHERF1, DUSP3, ANXA5, YWHAZ, CALM1, GMFG, HSPA13, RAD23A, PPM1A, WDR44, CHMP1B, MESD, COL6A2, CPOX, SERPINB1, JPT2, VPS26B

Column: 41598_2024_80391_MOESM1_ESM.xlsx-Supplementary_Table_S7-Unnamed_1
Genes (9): ARHGDIB, FABP5, CPOX, HINT1, IGFBP2, BHMT, TXNDC5, MCTS1, PPP2CB
